Paper: PMC4853908
Gene lists read by software from the paper's tables and supplementary files (Rummagene). Names were converted to human gene symbols, whatever the organism studied; row order is not kept.

Column: v1.xml-Table_2-Gene
Genes (15): ABCA4, ACE, CFI, CST3, CX3CR1, ERCC6, LRP6, PON1, SERPINF1, SERPING1, SOD2, TLR3, TLR4, VEGFA, VLDLR
